Source: Rummagene, which extracts columns of genes from supplementary tables. Genes are given as human symbols even where the study used another organism, and not in the table's order.

Genes (23): APP, ABCA7, CLU, FERMT2, APOE, CELF1, INPP5D, TREM2, ZCWPW1, MS4A6A, PSEN2, SLC24A4, BIN1, NME8, CD2AP, PTK2B, MEF2C, PSEN1, EPHA1, SORL1, PICALM, CASS4, CR1
Column: ACN3-5-832.nxml--Gene_Name
Caption: the IGAP genome wide association study13 along with APP, PSEN1, PSEN2, and TREM2. (Table **4**)  Counts of ultra‐rare variant in previously identified or implicated AD genesABCA7APOEAPPBIN1CASS4CD2APCELF1CLUCR1EPHA1FERMT2HLA‐DRB5INPP5DMEF2CMS4A6ANME8PICALMPSEN1PSEN2PTK2BSLC24A4SORL1TREM2ZCWPW1Total

Genes (333): CIC, PDE12, SMAD3, NAT2, CDCP2, ACAD10, MAPK8IP3, STARD7, FN1, UBXN2A, ZNF778, SLC22A8, EIF2A, TRMT1, ULK2, WDR11, TCOF1, COQ4, VIPR1, DENND2B, GALR3, MAGI2, ARHGEF11, F2RL1, JPH2, CENPQ, LRRC72, SEPTIN10, ANO7, CPA1, ANGPTL7, PLXNA4, ART3, MYO7B, P2RY13, MCM8, DEFB125, TMEM232, ZDHHC3, BUD13, MAMDC4, HERC3, DVL2, PSIP1, PLEKHB2, UBE2O, TBL2, DENND4A, TMIGD2, SLC24A1, GCDH, PHIP, NUDT12, ZNF665, GPR63, HMOX1, BID, QKI, KBTBD12, MYT1L, ZNF528, TMEM132A, MYO1C, CCDC178, SNED1, HTR3E, SPATA6, ICAM3, FOXK1, DOC2A, ZNF611, CC2D2B, GJB7, KCTD21, RIPK2, GET3, MYO3B, SPEN, BRME1, PCSK9, NID2, TVP23B, IVNS1ABP, TARBP1, TP53, GK2, IFT140, ALDH16A1, HOXC11, CAMKMT, ZNF726, BRCA2, BRD4, MED16, C5, LTBP4, BEND3, OAZ3, MYO5C, OGDH, FAM47E, PGAP3, L3MBTL1, STT3A, SLC44A4, ZNF76, DNAJC10, OR13C4, CHTF18, ZSWIM2, ANK3, ARHGAP31, ADAM18, KRT86, FARP2, SORL1, ACOX2, KMT2E, PHGDH, TTC36, PIGU, HID1, ZBTB4, DHRS11, PEX5, HELLS, EIF3K, NLN, ZNF683, ZNF135, JAG2, STK38L, NFX1, PREX1, PSMB4, DNASE1, MYH9, HLA-DOA, DUSP19, ECM2, RETREG2, CRYZ, FBP1, AKR1C2, SDCCAG8, B4GALNT4, PIP5K1C, OR4S1, QRSL1, WDTC1, PCK2, PACS2, OR52N1, ST6GAL2, SMPDL3A, MSH3, NQO1, CLCN1, CARF, SNX8, CEP72, SETD1B, DOK5, PEX5L, ANKRD27, REM1, TSTD2, OR2K2, ZNF747, LYG1, PLA2G4D, FAM184A, MRPS7, TMEM134, NUDT8, ZNF467, UFL1, ZC3HAV1, KPRP, POU6F1, HLA-DQA1, ZNF610, REL, FAM217A, COL15A1, ADM5, FRMPD2, EXOSC5, XRCC3, TASOR, PHF23, SCAPER, MRPL46, ZNF571, PGLYRP4, KHK, SIRPB1, SIDT1, KRTAP4-3, ECSIT, FOXRED1, ALG1, IQGAP1, HDGFL2, TRIM56, KRT15, CCDC122, SPTB, ZNF366, BCKDK, NOSIP, ZNF169, PTPRR, SLC52A1, MPEG1, TFDP2, DTNA, OXNAD1, GCFC2, SEL1L3, RBM6, TRPV2, MROH2B, DEF6, FUT5, RUSC2, PDCD4, DAAM2, WDR73, KCTD13, PCDHGA5, SKIDA1, POLR3B, XRCC1, RIC8A, TMEM253, EIF3L, NOL8, PSMD2, PRAM1, KIF24, HACL1, CD300C, BEND4, BLOC1S3, PSMC3, PTPRH, MTMR11, ZNF576, SLC2A5, GPATCH1, DELE1, RPL36AL, ARPC1B, BANK1, PPP1R18, ASXL3, C17orf78, NRXN3, LRRC40, TMEM38A, RARS1, OR2M7, AMH, ENO3, OR10G8, FSCN3, ARHGAP1, PAQR8, PAX2, GAS6, LRRN4CL, GABBR2, ARAP2, MROH9, APLP1, MMP21, TET3, MRPL10, CORO2B, ULK4, GRID2IP, TPRG1L, CD84, ZNF180, PSTPIP1, BICD2, BCAN, CATSPERG, PTPN7, TTN, ITGA8, TULP1, SERAC1, ELL, NOTCH3, ZHX2, GRN, DYSF, WDR76, NEK1, FAM124A, KANSL1L, QPCT, NUAK2, ANKRD53, MTO1, CDCA7L, CYB5R4, DNM1, ZCWPW1, IGLL5, FFAR1, APOB, NDUFB7, CES3, EGFL7, SMCR8, ABCC6, PHF11, CASP10, WDR87, CLIC5, PLEKHG4, ABI3BP, CRBN, GAS2L3, HLA-B, MMP20, CCDC28B, UBR4, ATG4D, C22orf39
Column: ACN3-5-832-s002.xlsx-Sheet1-Supplemental_Table_2_Genes_in_which_LoF_variants_reach_p_0_05_in_Fisher_s_Exact_Test_between_groups
Caption: that were case‐enriched for loss‐of‐function variants (Table 2). Extended results are found in Table **S2**  Table S2. Genes in which LoF variants reach P < 0.05 in Fisher's Exact Test between cases and controls  Click here for additional data file

Paper: PMC6043775
